Gene lists read by software from the paper's tables and supplementary files (Rummagene). Names were converted to human gene symbols, whatever the organism studied; row order is not kept.

Genes (1538): LHFPL5, CNMD, GPR158, LRRC23, CFAP210, SRC, NRN1, ZNF726, ERC2, ZDHHC21, ZNRF1, CPVL, UBE2L6, LSP1, BLNK, ZNF367, PLEKHH2, CFAP119, GJA1, PDE1A, CFAP126, ANKS6, LRRC75A, OSTN, FADD, FEM1A, FMO4, ZNF451, SCUBE1, GABRB1, CLEC9A, ZNF181, NPAS3, GRIA4, PITRM1, ZNF7, NRXN2, COL25A1, MMD2, TMEM8B, HROB, MRC2, ATP2A3, TMEM59L, DPY19L3, LOX, CTSO, GPR149, NOMO3, WNK4, CDH10, TMTC2, TFCP2L1, RGS16, PRX, ARHGEF19, TMEM37, ANO8, DNM3, IKZF5, RPGRIP1L, MKRN2OS, TMEM232, MPP7, SEMA5B, ZBBX, FAM161A, RAB30, EPHX1, FXYD4, HDX, TGM1, PRAMEF4, COL23A1, GOLGA8A, CCNP, NAALAD2, SYCP2, CBLC, HNF4G, CAPS2, AKAP7, FSTL4, SIRT3, ARHGAP30, RSPH4A, BTBD9, SRRM3, SNPH, OTX1, FGF13, PTPDC1, STAB2, PRMT8, CLN8, APOBEC3F, TMEM52, ANKRD42, SNX31, CNN3, TMCC2, RGS22, LARGE1, PIK3R1, SLC25A27, SMAD9, TATDN2, BRWD1, IMPA2, ZNF425, LRRIQ3, CATSPER3, IGIP, INCA1, DOCK8, SCRN3, TXK, MEIOC, IL11RA, PCDH15, PTGER1, GLIS1, PGAP3, RIT2, HTR1D, CCDC85C, NOX1, KRABD2, SYK, TEX11, SLC15A1, TBCCD1, TUSC1, LGALS9, TACR1, CCNYL1, DMTN, MYO16, GPR173, C16orf95, ZNF561, NBPF14, SLC13A4, LTC4S, CCDC126, SLC25A21, GLRA2, TBC1D2B, SLC6A16, CBFA2T3, RAPGEF6, LRCH4, DNASE1L3, MARCHF10, TNFRSF19, HERC1, CHRD, TP53TG3D, TMEM81, ZNF107, VWA5A, ZNF26, CHRNE, ZNF614, NR1D1, DDR2, HRK, BRD3OS, SNAP91, PRKCE, SCGN, ACER2, BATF2, PKIA, ANXA9, COL11A2, ZNF566, ACSM5, PLCZ1, GCSAM, PTPRG, REXO1, KCNJ6, MMAA, ZFPM1, CFAP74, DTWD1, TBL3, ADGRB1, LTB4R, NACAD, NLGN3, ABHD6, PAGE2, CCDC40, ZNF569, TAF1, ATP6V1E2, ERBB4, PPP2R2B, KCND2, TRIM59, C9orf152, ZNF565, SYNPO2, PRMT6, CALML5, FOXO1, BOK, GRPEL2, IFRD1, DCDC1, PEAR1, NPHS1, DSCC1, ZCCHC3, B4GALNT1, SUSD4, HORMAD2, PDZRN3, KIAA0825, ELMO2, PLPPR2, NRXN3, TRNP1, FGF5, KHK, GLIS3, TPSG1, KCNB1, OR7C1, EGF, SPINK5, CPNE5, LMO1, FAM156A, PDE3B, ZNF668, PYROXD2, CAMK2B, TTC27, IGFBP4, ABCA12, HSD3B1, PRR16, THOC7, PGAP6, MAGIX, ANXA6, ZNF615, GLRA3, NCALD, NFKBIE, SHC4, FOXL1, TAS1R3, GABRG2, RAB3B, XCL1, CYP2R1, CHST7, OPN3, CRLF2, CRY1, PRSS3, SLC27A2, RDH14, LRRC8D, CCDC78, VAT1L, CACNB4, AP5B1, TTC9B, CSDC2, CISD2, H1-0, DNAH6, TRADD, CABLES1, CNTN4, VIL1, FCMR, ALDH1A2, TLR3, PLA2G4C, MICA, CEBPE, RAPGEFL1, STMN2, IL17RB, ODAD1, COL24A1, CYP4F2, PROSER2, GCM1, SPATC1, PDE1C, RNF144A, ZFP1, IRAG2, GRID2, ARSG, DAW1, RAB36, CARD9, POMGNT2, GAP43, MISFA, COL6A6, HSD11B2, TRIM69, NKAIN3, PLSCR2, TRIM16, ZNF573, REPS2, RADX, STXBP4, GAB1, WDR91, PNPLA7, DNAH7, NTNG1, ZNF697, CLDN15, KIF25, PLEK, GPR137B, LRRK2, TTC39A, GRIK3, FAM216B, P2RX3, VAMP4, KLF9, TIGD6, FSTL5, SLC13A3, PLPP4, EFCAB13, PDE4B, ZNF766, DPCD, MAP3K3, RAMP1, CELF5, KCNH5, PCYT1B, VWA3B, TGFBR1, NLRP6, THSD1, GPR135, NEURL3, PIGR, PEBP4, PSTPIP1, PXYLP1, ANKRD1, FAM167A, ZNF804A, CCDC81, CYP27B1, KREMEN1, CTNND2, OSCAR, SCCPDH, SMAD6, MEGF11, DOCK2, SPINDOC, SPAG17, NAV3, KRT34, SPINK1, RSPO2, NKAIN4, MOB3A, TTN, SLC24A1, TMEM223, ZNF865, NOP9, PALMD, DRC1, RPL22, EFHC2, BACE1, MYLK4, HFM1, NFAM1, SAXO2, CEP164, BRD7, SCG2, CACNB2, NTSR1, CATSPER2, IFNLR1, VTI1A, KIAA1755, CRIM1, KCNN3, GRIK4, BCAS4, GALNTL6, NEB, ASTN2, MGAM, SARDH, CATSPERG, TAPBPL, FRAS1, MDGA2, ZFP90, PEX1, RNF180, HECTD2, ZDHHC11B, KCNN2, APLF, FGFR4, LRIF1, FLRT2, ZKSCAN3, CSPP1, SZRD1, MANSC1, AHCTF1, WIF1, CD96, TRIM56, GSDMB, KCNK7, CRPPA, MAP2, ENPEP, NOL4, ACSS3, ABI3BP, LRFN5, FAT4, GDAP1, INAFM1, AQP1, XKRX, CDH20, KDELR3, PTPN21, CITED4, HSD17B6, CRLF1, ADGRG3, CNTNAP3C, ZNF687, ELAVL2, RTN4RL2, COL18A1, TAPT1, TMPRSS7, NTRK2, PIWIL1, FGF19, NPHP1, CDH18, FAM81B, AK5, TPGS1, ZNF783, CD72, LRP6, TSHZ1, GRIA3, SLCO1A2, RALYL, SNTB1, PHYHIP, SACK1E, MIB1, TIGD7, CAMK4, AFF3, ZNF875, MCMDC2, AZIN2, CNKSR2, ADRA2C, KCTD16, SYNGR1, COL9A2, NELL2, CLDN23, CCDC106, MGAT4C, DNAH11, FAM151B, RPH3A, UBE2E1, NATD1, RASSF9, ALDH16A1, UTS2, LMTK1, ZFYVE28, TXNDC16, FAAH2, CC2D2A, ZPLD1, HID1, MTURN, LCK, AK9, NRSN2, SRCIN1, KCNAB3, SBK1, TMEM40, ADAMTS12, ADRA1B, CADPS2, MANSC4, SYNE1, SDK1, GDF9, INTS6L, SLC31A2, ABAT, MLLT3, TMEM163, TEC, MINAR1, FMNL3, FAM228B, MEIOB, SLC6A14, GPR161, TMEM121, KIFC2, MRAS, PRKRIP1, GALNT18, SEMA3E, TNFSF11, BTBD8, CYP2E1, PLCL2, CLVS2, S100A11, IDNK, MAN2A2, ANO3, ZNG1C, TMEM269, SLC5A8, HTR7, MOB3B, ADGRF4, SPATA6, BANK1, MPPED2, ZBTB6, RORA, KIF7, CDK5R1, ADAMTS3, OR7D2, LSAMP, TEX53, GCNT2, HOXA1, PPP4R4, RIMBP2, MNMIP1, TRDN, SPATA18, LPO, CACNA1H, PLA2G10, SEPTIN3, PGBD4, GBP1, CCDC187, FGF2, QRICH2, COL15A1, TENM4, ELMOD1, ABCB10, CATSPERD, VASH2, PCYOX1L, KAZALD1, NLRX1, PLEKHG1, RGL1, PYROXD1, ROM1, DGKG, RGSL1, C10orf90, ARRB2, DSG1, FAT3, MTRFR, SNTG1, STARD8, DCAF4L1, CAPN10, MAST3, DCLK2, PPIL6, TASOR, ZNF234, PPIP5K1, ATF7IP2, CFAP47, TMEM198, NF1, AKR1B10, APOL3, PBLD, CTDP1, WDR5B, CYP24A1, MEOX1, HOXC11, KRABD3, NYAP2, ARL8A, NEURL1B, CLSTN3, ROBO1, PTPRB, ATRNL1, PRSS33, SOX5, IL7, DEF6, ENPP3, CDR2L, SLC44A3, RPP25L, DGCR8, SKA3, SIMC1, SDSL, AKNA, PLTP, CLCA2, PRKN, IFFO2, CEP41, SORCS2, ZSCAN21, LRP3, HCN2, PRXL2B, CYP4F22, JAM3, ZMYM4, NECAB1, PPFIA1, FBXO36, TAGLN, AK8, ZNF428, SAYSD1, BMF, HOMER3, TFF2, MMP2, NRGN, PGM5, ALLC, RXFP1, ZNF676, B3GALT9, NTNG2, SLC11A1, PPFIA3, DKK2, GBP4, ADRA2B, WDR88, KAT2A, MAPK13, TMEM67, ZNF600, EDN1, EID2, PLSCR4, ZNF219, SPEF2, IL22RA1, ZFHX4, DLX2, ZNRF3, TICRR, SACK1H, CLIC5, BRICD5, SLC29A4, MEPCE, CPS1, CASP10, CACNA2D3, MYO3B, MACO1, EBF2, LRRC8E, TMPRSS9, HGD, POPDC2, ABCA3, DCDC2B, WNT11, ANKRD37, TTLL3, PCDH12, TMEM17, ROBO3, ZNF34, UAP1L1, RNF169, PCDHGA1, MYO7A, MKKS, CYB5R2, NME9, C1orf185, AK2, FMN2, RBM44, SAMD14, HS3ST3B1, CASD1, HDAC11, LMO2, NBPF20, AZU1, OTUB2, RAB38, PPP1R3A, C10orf67, CLGN, RNF122, ARHGAP42, NAT1, HDC, ZNF782, FUT9, SPATA6L, TEX14, ADSS1, AHR, RANBP2, USP2, TMEM47, ASIC2, PIGZ, PYGO1, GALNT16, C8orf58, CACNA1E, DIO2, H1-4, DCDC2, CLNK, IP6K3, COL8A1, TNIK, KLHL11, ATP8B4, CYP4Z1, ENTPD5, SIDT2, PLAGL2, TBX4, COA1, TAF11, PLXNA3, JADE1, GMFG, JPH1, PIK3IP1, TMEM79, SPX, GAMT, SLC25A28, TRMT44, RAB11FIP2, NEXMIF, TPCN2, UNC119B, OGDHL, CGNL1, ESRRG, ANKRD24, RNF185, BCL9, SLCO2B1, BNC2, POU6F1, COL6A2, CNGB3, ADGRE2, RFTN1, HSPA2, SYDE2, CYP27A1, UCHL3, XKR7, NPIPB11, ADM2, CBX7, KIF21B, SPANXB1, HSF5, STAT4, PGM2L1, PTGIS, FRAT2, NBPF26, SCNN1D, FAH, RAPGEF4, B3GNT9, DNAH3, PLD5, MYORG, PRSS41, KANTR, RERGL, SPATA31H1, ZNF598, INHBA, CHST2, OR56A4, EMCN, SPON1, ZSCAN22, AMY2B, SLC5A1, MYRIP, CFAP77, TRPV2, ANO7, OR5V1, THRA, PITX2, GABRB3, ZNF79, PADI3, TPTEP2-CSNK1E, ZACN, MYO3A, TCFL5, ESR1, LCN2, CFAP69, MTARC2, CCT6B, RNASEL, UNC13A, INCENP, SMOC2, NSG2, H3C1, ZNF30, FGR, OTUD4, ADGB, ZNF175, PHLPP1, KLF17, CPXM2, BAMBI, CPXM1, NKTR, SLC24A3, TNK1, CCR10, DNHD1, ALDH5A1, KBTBD8, KIF1A, ANKIB1, TEX19, RNF215, IL1RAPL2, BRME1, CPLX1, GIN1, CXXC5, PRR5, IL18BP, AMER1, UNC13C, OSGEPL1, ADGRL1, NTN1, SLCO6A1, GRAP2, PDZD9, TOGARAM2, HYLS1, GHR, ERVV-2, FANCE, GOLGA6L9, MYOM3, GPR137C, UBR3, DGLUCY, SLCO1B3-SLCO1B7, TDRP, H3C8, RARRES1, BAHCC1, WNK2, PREX2, ZNF48, BMP2, CCDC69, RPS10-NUDT3, RASSF6, HOXC13, C14orf132, UBAP1L, TBKBP1, DNM1, PPP1R3G, STK31, RETSAT, DNAI4, TBC1D10A, NEDD9, ZNF567, YPEL3, LRRC71, MARVELD3, PPEF1, RBM11, SPRY3, PDE7B, GLB1L, AFAP1L2, SLC12A5, TGFBRAP1, THEMIS2, NDRG4, SOX17, ARHGEF10L, DPF1, JPH2, AJUBA, TMEM185A, MARK1, TLE2, EGLN3, GASK1B, TYW2, HEPHL1, XRCC2, LIPI, CRACR2A, PRKAB1, ZYG11A, MEIS2, ATXN7L3, HELB, COL5A3, PGBD1, KITLG, POGK, MEX3D, LONRF3, TMED9, PPP2R3A, FAM43A, IQCN, COX7B2, ANKRD26, TONSL, GTF2A1, MYOM2, TMEM94, CCL22, CDHR3, SERINC5, TCEAL3, ITGA2B, MAMSTR, ZNF85, HARBI1, CT83, SPRR3, CD53, CSK, WFDC10B, ANKRD65, ABCA13, FBXO30, PLS1, SCUBE2, ANO2, NIPSNAP3A, CAPN5, LACTB, SLC49A3, C17orf67, CARD8, GZF1, CLCN5, PITPNM3, MZB1, FAM227A, ZSWIM8, BMP7, ENTREP2, FAAH, LRBA, CDR2, UGT8, PARD3B, VASH1, MCIDAS, FOXF2, NAGS, SACK1F, LGALS9B, WDR17, STARD9, EML2, PER3, EPSTI1, PIKFYVE, MFSD6, CMTM8, ISM1, MYPOP, SFMBT2, CDAN1, EIF2AK3, EHHADH, RORB, H3C12, GNRH1, PTH2R, ALPG, OSBPL6, XIRP2, OPN4, TMEM38A, SLC10A1, WNT9A, SYNM, MSR1, GPLD1, PIK3AP1, ADAMTS6, DCX, FGD3, ZSWIM3, DNAJB5, C18orf32, GAA, FAM110C, KALRN, CDC42BPG, MAN2B2, PEAK1, TRIM68, NUDT18, RAPSN, ZNF432, EYA2, CUBN, ZNF268, RMDN2, CADM2, E2F2, DBP, EVI5, GABRA3, ZNF304, BTN2A2, SOBP, ARSB, RAB7B, MAP2K6, SDE2, ST18, NPW, CCDC62, NOXA1, PEX5L, COX18, CA13, GPM6A, CFAP44, LOC107986837, LIN54, SH2D5, KLHL17, KIRREL3, ZNF736, RNPC3, NR3C2, YAE1, ART3, C3orf18, NRG3, MTMR3, SULT4A1, DNAH8, MAU2, CMTM4, HECW2, PANX2, TM4SF4, KSR1, C2orf92, VIPR2, IGSF11, C12orf60, GARIN5A, NRL, OSGIN1, ACOX2, GXYLT2, ZNF319, KCNH3, ZFPM2, COBLL1, RCAN2, ZNF493, COL28A1, NXPE1, BRINP1, RAPGEF2, PPFIA4, PKDCC, LZTR1, TMPRSS11F, ZBTB22, KCTD12, HHIPL2, CSRNP3, DFFB, ARHGAP15, SPATA17, CPAMD8, SPOCD1, ALOX12B, GMEB1, PDE6C, LPAR2, HSPA12A, ARK2C, CATSPERE, KPNA7, GJB2, TMOD2, RAD21L1, ZNF329, NBPF3, EPB41L4A, GADD45G, FBXO27, CHL1, MUC12, ELFN1, VWA5B2, PJVK, FOXF1, ADAM2, OR2J3, UNC5D, TSPAN2, ANKUB1, PHF21B, C21orf91, VPS9D1, HTRA2, NID1, ZNF354B, PLXDC2, EPHA1, ACVRL1, VWA3A, MX2, LRFN3, SLC9B2, NLRC3, SLC26A7, SHROOM1, CASZ1, ZNF440, CAPN13, CNTN6, EPHX4, ZNF134, LTB, SH3BP5L, EVC2, SATL1, TERT, SLC25A29, LRRC7, C9orf43, PLCXD2, STEAP3, MRAP2, EFEMP2, MX1, C11orf65, ANKFN1, ESYT3, ZBED8L, ADGRF1, INTU, GCK, ZNF398, RBAK-RBAKDN, NCKAP5L, SLC8A1, PGR, GLIPR1L2, MOCS3, SLC13A1, CHST15, MYH14, NEK5, RGCC, ZNF846, ZFPL1, NPIPA5, ZNF66, CTSK, SLC16A13, MAP3K7CL, MYBPC1, IL12RB2, GDF11, SYCE3, ZNF202, GAREM2, KIF13B, PTAFR, ACBD7, CADPS, PDGFRB, PADI4, SLCO1B3, SVIP, ZNF441, IKZF3, MLYCD, EFCAB6, CENATAC, SLC5A10, DHTKD1, TOGARAM1, SLC46A3, ARRDC4, NPIPB4, KMT2B, COL21A1, SMPD3, SPHKAP, GRIN2B, MOSMO, RCAN1, PLEKHD1, TYR, PLCD4, HPCAL4, PLIN2, H2BC18, CLSTN2, CD24, CHRNA3, SYCP2L, PLAT, FAM135B, ABCC9, KLRG1, STAP1, NOVA1, S100A8, CRYBA2, H2AC12, RAB6D, ZNF787, PIK3CD, E2F5, TMEM71, H2BC7, AAMDC, LHFPL3, FBXO17, RASGEF1A, S100A5, SLC39A12, SPATA7, PRR5L, NBPF10, AGBL1, IGSF1, EDN2, ODAD2, CDH16, KPNA5, TRPC4, PDE4D, FLI1, IL1R2, SLC36A1, PCDH11X, VEGFB, SYNC, SAMD3, RASGRF2, DOCK11, SLC35F1, CDH9, ODAD3, GRM5, KCNH8, GPT, ULK2, THSD7A, CPQ, SPTBN4, EPN3, C8orf34, TNFAIP6, LINC02210-CRHR1, LRRC69, HIF3A, ZNF703, EDA, LOXL4, PCDH7, FKBP5, ERFE, SYNJ1, FYN, LAMP3, RDH10, FSIP1, PRH1, ORMDL3, PER2, NFKB2, FBXL17, ZDHHC15, ECHDC2, EML5, ADO, UGT2B28, EOGT, ZFP42, TP53AIP1, KNDC1, MFNG, PDE3A, LIN7A, TG, NCK2, ZNF624, NPL, CACFD1, ZNF253, MMP19, FGFR2, SEMA3D, LOC127814297, RTL9, RASL11A, ZNF616, RANBP9, SERPINB7, GATA6, DEUP1, DNAH5, SLC4A10, NOS1AP, TMPRSS11B, ZNF2, MBNL3, RUNX3, FAM156B, ADGRB3, ZC2HC1C, GRM8, ABCA10, EXD2, NR2F2, PHKG1, RASGRF1, MSTO1, SPDYE12, DDX51, IRF2BP1, SIK3, CLDN9, DES, ACHE, NEK4, LRRC39, ZNF25, CSNK2A2, NLRP14, MACROD1, RBMS3, CTSF, RHOH, HMGN5, IQCC, CNTNAP1, CIMAP1C, UBE2L5, PLPP7, IL23A, PGBD5, DOC2A, MAGI1, C22orf23, THSD7B, WNT3, CNBD1, PTPN4, TSPAN18, MUC2, TMEM178A, AKAP6, ZNF256, C17orf100, NREP, RASGRP2, PCBP3, MARCO, CLCNKA, H3C11, GABRB2, IFT140, ENDOD1, PRDM6, GJA3, SYTL4, ZNF239, TRPM6, KLHL31, LDHC, ZNF316, MEMO1, EPOP, VWF, TMEM45B, PNPLA1, PDGFC, PEX11A, CXCR4, SLC35F3, TNFRSF9, ISL2, BTC, NPAS1, PRKCG, MAPK11, PSD4, BRWD3, TAB1, ATCAY, TNNT3, CDC20B, WWP2, SCGB1A1, DNMBP, ZNF708, DOP1A, ZNF461, KLHL1, TMEM270, STMN3, DUSP13B, MMRN2, CRB1, TEF, SLC4A9, DPF3, CHODL, RASSF5, CPA5, MAP3K14, C3orf70, MYO18B, CTU1, LAMA2, MBD6, FGF14, LRRC8B, RFX5, CFAP144, RD3, UNC79, ZNF646, MYO5C, GFI1, PELP1, STXBP5L, SPRED3, COLEC11, CXCR2, MAPK8, CLDN10, VGLL3, EIF4B, KCNJ3, OR11A1, PTN, RAVER2, NALCN, SAMD13, C1orf216, GGT7, ZCCHC4, PTHLH, ZNF888, IL13RA2, PDSS1, SKAP1, ELOVL4, MYBPC3, SLC22A10, CHST14
Column: OncolRes-32-48191-s006.xlsx-Table_S3-Table_S3_Differentially_expressed_genes_in_Control-exo_and_oe-let-7c-5p-exo_groups

Genes (1541): TMEM178A, TRMT44, KALRN, HEPHL1, GLRA3, CATSPER3, PIK3IP1, SHROOM1, EPHX4, RAPGEFL1, CACNB2, IL17RB, PCDHGA1, RBAK-RBAKDN, CLCN5, SLC6A16, SPRR3, UNC79, GDF9, CISD2, HS3ST3B1, PEAR1, OR2J3, MEPCE, CMTM4, KIF13B, CDH20, ZNF256, PLCD4, DNAH5, TYR, DDX51, CHRD, PLEK, HIF3A, ZNF26, XIRP2, CCNYL1, PPFIA4, NLGN3, H3C12, ZSWIM3, STK31, LRRC8E, NBPF3, PRDM6, LOXL4, LARGE1, ENTPD5, ZNF875, LIPI, TRIM59, C10orf67, SRRM3, COLEC11, CDAN1, LMO1, PER2, MMD2, MYOM2, RANBP2, CLEC9A, ELOVL4, SLCO1A2, H3C8, SPDYE12, PLXDC2, ZFHX4, PTPN21, ANKRD24, DCDC1, ITGA2B, CRLF2, OR7C1, FCMR, PDSS1, TAPT1, HERC1, SLC5A1, ODAD3, PGBD4, GPR158, CAMK2B, UNC13C, SLCO1B3, NPHS1, REXO1, SYNC, PLA2G10, NCK2, COX7B2, DFFB, LMTK1, IMPA2, PXYLP1, UGT8, KDELR3, RASGRP2, ZNF181, HDAC11, CAPN13, NALCN, KREMEN1, CTDP1, PPFIA3, LOX, ABCB10, SYCE3, HSF5, TMPRSS11B, CFAP126, HGD, DAW1, PPEF1, MEIS2, TEX53, PER3, SPINK5, ANKUB1, ST18, KIF1A, FAT4, TXNDC16, POU6F1, AHCTF1, CLGN, PYGO1, GSDMB, PNPLA1, CASZ1, NLRX1, GRIA3, ZNF493, GJA1, VWA3B, GRIA4, PLAT, NOX1, AMER1, CHRNE, LRRK2, MEIOB, OSGEPL1, THOC7, MCIDAS, COX18, RFX5, TICRR, FAM228B, DPCD, NRXN2, C21orf91, AJUBA, GABRG2, TTLL3, TMEM232, RAMP1, TAGLN, CXCR2, PHKG1, SYNM, PSTPIP1, PLSCR4, CNN3, TASOR, ZNF398, PRMT6, LSAMP, PTGER1, FBXO27, PREX2, SULT4A1, TBC1D2B, TMEM45B, ADRA2B, TMCC2, HTR7, LRFN3, TFCP2L1, BCL9, PTPRB, PRAMEF4, EIF2AK3, MGAM, CASP10, MAN2B2, CACNA2D3, ARHGAP42, MMRN2, ADRA2C, CPLX1, MYO3B, ABI3BP, SDE2, POGK, ZCCHC4, PLSCR2, DIO2, HYDIN, KIRREL3, CCR10, IQCN, ZNF367, HECW2, PEBP4, EFCAB6, CCDC106, C3orf18, PRH1, HROB, HYLS1, ZFP90, SPRY3, CLVS2, PPP2R3A, LGALS9, GADD45G, ARHGAP15, TMEM79, PGM5, PNPLA7, DKK2, WNK4, GRIN2B, SUSD4, NR1D1, MTARC2, GPR137B, ZBBX, FGF19, SLC35F1, IQCC, SPHKAP, PLEKHG1, DHTKD1, HARBI1, DCAF4L1, AK9, ZNF614, MX1, TMEM269, ACBD7, PDE1A, ZNF616, PGAP3, SYNPO2, ZNF787, MAP2, NTNG1, TMEM198, NCKAP5L, SLC36A1, KCNJ6, ZNF726, UBE2E1, MANSC4, NME9, TYW2, MAN2A2, ZC2HC1C, SLC26A7, GATA6, PGM2L1, BANK1, ACSM5, TMEM37, WWP2, GJB2, SORCS2, GAB1, C2orf92, GPM6A, OPN3, PTAFR, SYCP2, ADGRB1, IL11RA, EBF2, SLC4A9, KCNJ3, MSR1, NOVA1, RARRES1, ZNF354B, LACTB, CATSPERE, ADAMTS12, CTU1, TMEM185A, DCX, UNC119B, ARHGAP30, CADM2, SLCO2B1, CGNL1, CPNE5, FOXO1, COL6A2, SLC10A1, ULK2, MUC12, PRR5, S100A8, ABCA13, MYO5C, OR11A1, TMEM8B, SPON1, IRF2BP1, CADPS, RPH3A, NECAB1, DPY19L3, ZNF865, TMEM40, HDX, PDE4D, NKAIN4, LRRC8B, ZNF736, DEUP1, MTRFR, TNFAIP6, KLRG1, ARRDC4, HSD17B6, CNMD, ZNF107, SLC8A1, FRAT2, INHBA, ZBTB6, EVI5, LRRC7, RPL22, LRBA, IGFBP4, LRFN5, THSD1, INTS6L, IRAG2, SNTB1, PIK3AP1, TOGARAM2, TGFBR1, BRME1, JPH2, SOBP, HNF4G, CCDC69, SIMC1, LSP1, NFKBIE, NBPF26, KCNN3, VIPR2, SPATA6, RAB3B, GPR135, TMEM163, ELAVL2, GAA, ZNF85, OPN4, NELL2, TAS1R3, SYDE2, RCAN1, PIGZ, SYCP2L, HSPA2, DCLK2, ZNF48, CCDC81, CDH18, ADAMTS6, KRABD3, EFCAB13, SCUBE2, TNIK, PADI4, FAH, MMP2, LRP6, CBFA2T3, TCFL5, MEOX1, ZDHHC15, DGLUCY, FMO4, ERVV-2, RAPGEF4, SAXO2, TEX11, ZNF304, NEK5, IL23A, DNAH6, PKIA, NUDT18, MYORG, SLC5A10, NRGN, MOB3B, TATDN2, TMEM223, MOB3A, SLC13A3, SCG2, CLSTN3, TBX4, PEX5L, TLE2, ZACN, TACR1, KBTBD8, BRD3OS, TP53TG3D, ZNF30, TEF, CDH10, PTHLH, C8orf34, CARD9, BRWD3, ZNF234, SACK1E, COL18A1, ENDOD1, ADGRE2, ABCA10, PLIN2, PDE1C, HECTD2, RAB38, CYP24A1, CFAP47, CHL1, SLC25A28, TMPRSS9, UNC13A, NAT1, JPH1, TTC9B, DNHD1, UAP1L1, ZFPM1, DNAJB5, AFF3, SAMD3, CRIM1, ADAMTS3, DES, UBE2L6, LZTR1, ANKRD37, PAGE2, ABCA12, HSD3B1, AHR, CPXM1, TXK, MACO1, ALDH1A2, AGBL1, ALLC, SPATA6L, NCALD, CAMK4, ANKS6, COBLL1, FAT3, STAB2, TPSG1, DLX2, SLC25A27, ZNF668, RASGEF1A, ABCA3, PLA2G4C, MYBPC1, PDE11A, VTI1A, CFAP77, HFM1, MAPK13, NPHP1, SEPTIN3, FBXO17, TRIM69, ZNF598, WDR17, RGL1, COL8A1, CD96, KCNAB3, NKAIN3, TRDN, PRXL2B, CBX7, VEGFB, CLDN9, ROBO1, SNAP91, CDR2L, CFAP69, GCM1, TMEM94, CEP41, HOXC11, ZNF202, H2BC7, GALNT18, DNAH7, IFT140, VAT1L, IKZF5, SCCPDH, LTC4S, CNKSR2, CIMAP1C, EDA, NKTR, ADGRF1, CYP4Z1, TMEM67, AK5, BAHCC1, C12orf60, PLAGL2, SLC39A12, C17orf100, ARRB2, AKAP7, ANO7, TIGD6, PDE7B, TOGARAM1, CCDC126, ZNF440, THSD7B, CABLES1, IFFO2, NOS1AP, HSD11B2, SEMA3D, EML5, CASD1, GRM5, ZNF624, MFNG, SRCIN1, RUNX3, P2RX3, SIK3, PLEKHH2, KITLG, LIN7A, TUSC1, GLRA2, TAF1, ZDHHC11B, IL1RAPL2, ADRA1B, RAB6D, BNC2, SRC, CDH9, TIGD7, FANCE, SKAP1, RASSF5, TTN, ANKIB1, AKNA, EIF4B, B3GNT9, NOL4, STARD9, CFAP119, LINC02210-CRHR1, SAMD14, ZFP1, KPNA5, PEX11A, MNMIP1, PTPDC1, ROM1, HOXC13, PTPRG, PLS1, MSTO1, FGF2, RDH14, SOX17, BTN2A2, SACK1F, RAB11FIP2, EDN2, MAPK11, LRRC8D, KRABD2, NEURL3, GPR149, OR5V1, COL9A2, TMEM59L, PDE3A, TSHZ1, S100A11, OSCAR, SNTG1, ELMO2, NIPSNAP3A, SIRT3, SLC27A2, PPP2R2B, RNF215, COL24A1, FAM135B, DRC1, MYBPC3, USP2, ALDH5A1, GALNTL6, CRYBA2, MGAT4C, SMAD9, CITED4, GABRB3, ERC2, SMPD3, RASGRF1, MEIOC, FLI1, MICA, ALOX12B, ZNF804A, ECHDC2, SARDH, PIGR, MYLK4, PLTP, RAPGEF6, RD3, GBP4, PLCL2, KLHL11, PLPPR2, ZNF7, THRA, GBP1, CSNK2A2, MARCHF10, EMCN, OSBPL6, PELP1, CFAP44, PRR5L, RDH10, ZNRF3, OTUD4, SLC31A2, KLHL23, GOLGA6L9, KCND2, NFAM1, IFRD1, WDR5B, TRPV2, RFTN1, NTSR1, GLIS3, PDZD9, AKR1B10, KCNN2, CSRNP3, FAAH2, NRG3, ESR1, LCK, TMEM38A, NR3C2, LPAR2, ZMYM4, COL23A1, RAD21L1, KIF21B, CLDN15, FAAH, PCDH11X, ZCCHC3, CFAP210, AZU1, CHRNA3, MPP7, MAGI1, ATXN7L3, CCDC62, GDF11, LRCH4, TTC27, TDRP, C9orf43, DCDC2B, SPANXB1, ZNF428, RASSF6, AZIN2, CATSPER2, IL18BP, MISFA, COL11A2, MRC2, DOCK8, GIN1, NR2F2, SH2D5, NREP, MLYCD, ZNF79, LONRF3, LTB, VASH1, NAGS, PRSS3, ZYG11A, AKAP6, KCNH5, STARD8, NYAP2, TLR3, PDZRN3, UCHL3, OTX1, WFDC10B, PPIL6, RIMBP2, CACNA1E, MDGA2, CCDC78, NBPF10, PRR16, FAM227A, KIF7, TEC, PGBD5, LRP3, FOXF1, NOXA1, ZNF600, MBD6, IL13RA2, KCNH3, PITPNM3, SLC49A3, PHYHIP, LHFPL3, SLC13A4, FAM167A, PDE3B, ATCAY, FGF14, CLNK, ZKSCAN3, SCGB1A1, NRN1, SNPH, EVC2, ANXA6, NACAD, RPP25L, CYB5R2, MMAA, C10orf90, PSD4, ANO8, GABRA3, RBM11, BTC, MUC2, SFMBT2, PRSS41, UBR3, TRADD, RXFP1, ANXA9, EPHA1, ZNF253, ZFP42, MAPK8, LRRC71, FAM156A, KPNA7, SLC9B2, EPSTI1, BACE1, CYP27B1, ZNF561, CLCA2, RNF185, FOXL1, EGLN3, PCBP3, MPPED2, ARHGEF10L, RNASEL, GALNT16, GRIK4, SLC24A3, NPAS3, DGKG, ZNF441, FAM156B, HRK, C11orf65, RTL9, MYPOP, CLDN10, LMO2, C9orf152, MYO7A, TRNP1, CDC20B, CSK, NAV3, IGSF11, CLCNKA, KLRC4-KLRK1, FMN2, ZNF888, KSR1, FLRT2, SYK, INAFM1, NBPF20, PKDCC, MYO3A, VWA3A, ATRNL1, SERINC5, PIWIL1, NRXN3, TTC39A, ZNF319, GGT7, TPTEP2-CSNK1E, CMTM8, TMEM81, PJVK, TSPAN2, WNK2, CSPP1, AAMDC, DNAH8, CNTNAP3C, COL6A6, TRIM68, MSL3B, PGAP6, PPFIA1, TGM1, KLHL1, DNAH11, EGF, POMGNT2, ROBO3, SLC5A8, ANKRD42, SEMA5B, NPW, SPINDOC, MYH14, LRRC23, KLF9, GCK, BRINP1, ZNF25, SLC4A10, H1-0, NLRC3, ARSB, NPL, FGR, C22orf23, ZNF573, HHIPL2, OR7D2, IGSF1, STAT4, TPGS1, EFHC2, ADSS1, CTNND2, MANSC1, MCMDC2, NAALAD2, PTH2R, GLB1L, CCDC187, CUBN, GPLD1, CPAMD8, ACVRL1, CD24, TAF11, NBPF14, ELMOD1, FAM216B, CA13, BAMBI, INCENP, ARK2C, EFEMP2, FAM81B, EOGT, H2AC12, FOXF2, SLC24A1, LRRC39, KNDC1, APOBEC3F, CD72, CLIC5, MYO18B, LRIF1, SPTBN4, PTGIS, ACOX2, TMEM47, FBXO36, KANTR, PHLPP1, ARL8A, LHFPL5, SLC46A3, CRB1, NSG2, FGF13, ZNF766, WIF1, CLDN23, GZF1, RASSF9, PIK3CD, HOXA1, CNTN6, PRMT8, ZNF432, LRRC69, PDE4B, CXXC5, GFI1, KAT2A, ENPP3, CHST14, AQP1, GJA3, ADGRF4, RAPGEF2, ALDH16A1, AK2, RAB36, DNAH3, FAM161A, SLC29A4, MX2, RERGL, ZNF461, SPX, ZNF703, SLC12A5, LDHC, NPIPB4, TSPAN18, CTSK, ISL2, MYOM3, VWF, PRKRIP1, TEX14, AK8, THSD7A, GXYLT2, H3C11, GLIPR1L2, GPR161, CHODL, PCDH7, SAMD13, EYA2, FXYD4, MYO16, DTWD1, ESRRG, PADI3, MAGIX, RGS22, ZNF697, CYP2R1, RBMS3, DNM1, CYP27A1, ZSWIM8, MBNL3, CD53, NTN1, SBK1, CBLC, TNFSF11, STMN3, IDNK, NEXMIF, GOLGA8A, ZNF676, TRIM56, GRID2, PYROXD1, ZFPL1, ADGRG3, CENATAC, EML2, CYP4F22, SH3BP5L, GPR173, ERFE, NXPE1, MARVELD3, ADAM2, QRICH2, FKBP5, ZNF615, TBL3, MAMSTR, TMEM121, POPDC2, GDAP1, SCNN1D, TNNT3, SLC25A29, MLLT3, THEMIS2, C1orf185, CEP164, SYTL4, TMEM52, CNBD1, RTN4RL2, CPVL, CCNP, KRT34, PLEKHD1, ZNF66, NCOR2, PDE6C, DNM3, GLIS1, FRAS1, CCT6B, BRD7, PRKCG, PITX2, LCN2, FBXO30, CEBPE, PANX2, IFNLR1, NLRP6, KLHL17, TMEM71, COA1, DNMBP, VIL1, DMTN, TAB1, ZNF219, STEAP3, PGR, LIN54, COL21A1, TEX19, LAMP3, PPP1R3A, ZBED8L, SLC15A1, CALML5, UNC5D, SHC4, IL1R2, FADD, NOP9, SPEF2, TP53AIP1, TFF2, NLRP14, CDK5R1, GMFG, MOSMO, DOCK11, FGFR2, SPINK1, PLPP4, ODAD2, RIT2, WDR88, HCN2, GCNT2, EPN3, CATSPERG, VWA5B2, C18orf32, ZNF846, NPAS1, C1orf216, ADGRL1, ZPLD1, IL12RB2, KIFC2, SLC25A21, RPS10-NUDT3, TM4SF4, ORMDL3, RBM44, INCA1, RMDN2, ART3, C8orf58, PRKCE, PLCZ1, DEF6, JADE1, CATSPERD, MRAS, BMP2, CHST2, TMED9, SLC6A14, BATF2, XRCC2, ARSG, COL25A1, PCDH15, SNX31, STXBP5L, GABRB2, COL15A1, PDGFRB, CCL22, ZNF239, KIF25, NID1, RETSAT, PRX, KCNB1, SLC22A10, SEMA3E, CRY1, HPCAL4, MACROD1, ALPG, WDR91, MTMR3, PCYT1B, RNF180, ACER2, MARK1, FSIP1, ZSCAN22, EHHADH, GAMT, ANO3, FMNL3, SLCO1B3-SLCO1B7, IP6K3, PLCXD2, HORMAD2, WNT3, OSGIN1, PCYOX1L, COL28A1, IKZF3, CRLF1, SMAD6, PIK3R1, NEDD9, DSCC1, ASIC2, SERPINB7, GAREM2, CDR2, ZFPM2, HDC, ZNF2, SPOCD1, PARD3B, SPRED3, PCDH12, CFAP144, FGD3, ENTREP2, ZNF708, SPATC1, FSTL5, SLC11A1, TONSL, PHF21B, KCNK7, GARIN5A, UBAP1L, RGCC, BTBD8, PRSS33, ATP2A3, VAMP4, FEM1A, ADO, CLN8, TMEM17, MAP3K7CL, ZFYVE28, OTUB2, MAST3, GCSAM, CNGB3, KCTD16, PTN, CLSTN2, RAVER2, RHOH, ZNF567, PLPP7, NFKB2, ATP6V1E2, RPGRIP1L, ADGRB3, ANKRD65, CNTNAP1, DSG1, ZNF566, ACSS3, ASTN2, GHR, TERT, RAB30, AP5B1, TMPRSS11F, KIAA1755, B3GALT9, DGCR8, TBC1D10A, LGALS9B, RCAN2, MOCS3, ELFN1, NTRK2, EPB41L4A, ZNF782, RNPC3, MAP3K14, DPF1, SDK1, HID1, CAPN10, RALYL, TG, XCL1, KAZALD1, CDH16, ZNF783, YPEL3, SPATA17, ABAT, GASK1B, GRAP2, SZRD1, CDC42BPG, PPP1R3G, DOCK2, FUT9, OGDHL, PLD5, RAPSN, PPIP5K1, EPHX1, INTU, NEK4, CAPS2, ABHD6, MEX3D, CCDC85C, CACNB4, MAU2, XKRX, SLC16A13, SCRN3, CPXM2, FYN, SPATA18, MYRIP, DCDC2, HMGN5, TRIM16, MTURN, APLF, FAM110C, C16orf95, NRSN2, KCNH8, MEMO1, NRL, CNTN4, PITRM1, PGBD1, EID2, HOMER3, LTB4R, OR56A4, SACK1H, ZNF425, UTS2, VPS9D1, SLC35F3, DPF3, HTRA2, SLC44A3, C14orf132, PTPN4, NEB, IL22RA1, ZNF687, TNK1, LPO, HTR1D, KLHL31, ZNF134, MRAP2, S100A5, AFAP1L2, CT83, B4GALNT1, CSDC2, RORA, ODAD1, ESYT3, CRPPA, IL7, CFAP74, PEAK1, RANBP9, CHST15, SAYSD1, GPR137C, H3C1, NATD1, ATF7IP2, RGSL1, KHK, SVIP, E2F5, UGT2B28, EDN1, PDGFC, GRPEL2, SMOC2, TPCN2, PPP4R4, ANO2, STAP1, MAP2K6, CYP4F2, EPOP, RNF144A, REPS2, HELB, ENPEP, MZB1, RASGRF2, HSPA12A, SPATA31H1, ADM2, MKRN2OS, TBCCD1, PLXNA3, RADX, YAE1, MINAR1, PIKFYVE, ZBTB22, CC2D2A, NPIPB11, OSTN, KIAA0825, CADPS2, TRPC4, AMY2B, GTF2A1, H2BC18, ZSCAN21, GMEB1, SKA3, MARCO, GNRH1, ERBB4, PEX1, NF1, BRWD1, ZNF565, COL5A3, TAPBPL, ADGB, VWA5A, WNT11, FAM151B, C3orf70, ZNF316, ELFN2, TRPM6, SCUBE1, SCGN, STXBP4, SYNJ1, ANKFN1, H1-4, ANKRD26, ZNF451, CELF5, TGFBRAP1, CXCR4, GRM8, DBP, SLCO6A1, STMN2, LAMA2, BOK, FSTL4, ZNF34, PRKAB1, SYNE1, RAB7B, C17orf67, CHST7, SPAG17, SATL1, ZNRF1, RASL11A, FAM43A, MFSD6, RSPO2, CYP2E1, BLNK, TMTC2, LRRIQ3, BCAS4, RGS16, CTSO, SOX5, MAP3K3, WNT9A, ATP8B4, SPATA7, RSPH4A, PRKN, RNF122, FBXL17, DOC2A, SYNGR1, CTSF, KMT2B, RORB, ZNF569, JAM3, UBE2L5, ZNF646, BMF, PROSER2, ABCC9, NEURL1B, MMP19, TCEAL3, TBKBP1, XKR7, ARHGEF19, TENM4, CPA5, DDR2, NTNG2, CARD8, KLF17, VGLL3, GRIK3, FGFR4, BRICD5, SDSL, NPIPA5, EXD2, CACNA1H, APOL3, PBLD, KCTD12, TNFRSF9, ISM1, TMOD2, DOP1A, ZNF329, LRRC75A, GAP43, TMPRSS7, TMEM270, SLC13A1, ANKRD1, BTBD9, VASH2, DNASE1L3, ZDHHC21, CDHR3, IGIP, CACFD1, CPS1, FGF5, PYROXD2, MEGF11, NOMO3, CRACR2A, DNAI4, PALMD, ZNF268, GPT, E2F2, ACHE, CAPN5, TNFRSF19, CPQ, CCDC40, NDRG4, SIDT2, MKKS, MIB1, RNF169, BMP7, ZNF175, GABRB1
Column: OncolRes-32-48191-s006.xlsx-Table_S3-Unnamed_1

Paper: PMC11413824
